Source: Rummagene, which extracts columns of genes from supplementary tables. Genes are given as human symbols even where the study used another organism, and not in the table's order.

Genes (5): CYP1A2, CYP2C19, CYP2D6, CYP3A5, GSTP1
Column: fpsyt-15-1397876.nxml-Table_1-Gene

Paper: PMC11089194
